Paper: PMC9357191 (part 18 of 28)
Source: Rummagene, which extracts columns of genes from supplementary tables. Genes are given as human symbols even where the study used another organism, and not in the table's order.

Column: cir-22-0040_supplementary_tables_s1-s7_suppst1-7.xlsx-Supplementary_Table_S3-Unnamed_122
Caption: Click here for additional data file
Genes (500): SIT1, TRAPPC10, SYMPK, ARHGAP30, RARG, PILRA, AFF3, TCF7L1, HNRNPA1, OCLN, STK38, EGR3, ZNF777, IFFO1, NUP210, PSME1, RNGTT, CHIC1, PRPF3, BHLHE40, NPEPPS, TARS1, DIP2B, PM20D1, XBP1, HOMER1, ETV5, CD300LB, MFHAS1, IKBKE, FARSB, KLF1, NDFIP2, TFRC, RBM28, NGRN, CCNA2, PLAG1, LUC7L, ZCCHC8, PARP9, MAPK10, MYC, KCNAB2, TRIT1, NRARP, REEP5, ASCC3, ACTN1, TFAP2B, THAP6, TNS3, TMCC3, RARS2, PSMC2, PRKD1, PIAS2, HERC6, PIK3IP1, TFF1, CLDN18, KLHL6, AQP3, HSPA14, SLCO4A1, NCR3, HMGN1, PRSS12, PDCD2, USP24, SLC25A16, ANOS1, ITGB3, ALAS1, KCNS2, RCL1, PRR5L, HMG20B, VGLL4, SKA3, ADAM9, GPR162, TENT5C, FRMD8, SEMA4F, RUNX1, ATP5MG, ENO3, WASF1, KDM4C, NFRKB, PIK3CG, MTAP, BAK1, EXTL1, VPS37A, CTSD, NUCB1, ACSL4, TNFRSF25, PKP4, CDA, TNP1, TNFRSF1A, BAZ2B, SDC2, CYB5A, PABPC4, RFC2, FMNL2, ALG10, NES, LRIF1, LGALS4, F2RL2, EXOSC2, MAGT1, IL18, ASNSD1, STPG4, TCEA1, NET1, MIMS2, FAM162A, DENND4A, NME2, TLR6, ANKRD50, ITPKB, MYO9B, TEDC2, MTMR1, THBS2, ARHGAP23, KIF9, RGS1, SEC63, ST3GAL5, NCSTN, ANAPC16, SAMSN1, CCDC127, HK1, C3orf52, FLT4, CTDSPL, PGM1, INSYN2A, BCAP29, RFC4, HAGH, TSR2, GPD2, CMYA5, RAB32, CDC6, MOBP, MEOX2, RPSA, NDST1, SUSD6, SDF4, NCBP2, INHBB, IL10, BTD, VAMP4, UFSP1, LILRB1, UBXN11, CYB5B, ALOX5AP, WDR35, FUT7, FGD5, PRIM2, NUAK1, SMAD1, PARM1, ANKRD13D, ADCY6, JUND, GPR35, TMEM150A, ELOVL5, XRN1, ANKIB1, C6orf89, PSMD12, IL18R1, PDGFRB, DCUN1D3, NOP14, NPC2, SLC2A3, U2AF1, LDLRAD4, PLCZ1, GALNT3, CDC34, LYRM9, GNA13, GBP4, SPOCK1, ALOX5, SSBP2, PRDM14, SLBP, RBM4B, NUP107, FRS2, TNRC6B, TULP3, ALOXE3, NKRF, PDCD4, CCNG1, RANBP2, H2BC21, ACKR3, PRRG4, HELZ2, RFLNB, WBP11, HIPK2, FBXO15, PSEN2, DNPH1, S100A11, BUB1, ARHGAP28, RCAN3, MTHFD2, THADA, UQCR10, MEF2D, ERRFI1, NFU1, SH3BGRL2, FBXO34, MTURN, UTP23, CD52, SUSD2, HSPB7, RABIF, MCM3, PLK1, EVL, THOC7, TIMP2, DDX46, IRF1, RECQL4, XYLT1, FEM1A, FRY, TMEM70, SMYD2, LAP3, MYD88, CASP7, CLU, IMPDH2, CIP2A, MCM10, PRKD3, KRT7, PHF2, NAV2, PSPH, CSRP2, HBB, DCUN1D1, PLA2G15, SPSB2, NMNAT2, UIMC1, ZFAND6, PLXND1, CHAC2, NDUFA6, CNOT4, CRELD1, RPN2, GLA, MIIP, LAMP5, OR51E2, PAK2, COLEC11, COPS4, CDC25C, DIP2C, KLRC4, TMT1A, CSTB, SPC24, SCP2, MVK, MED6, PSMG1, PAPPA2, BST2, SLC30A2, SHMT1, TAS2R5, BDP1, GPATCH3, NSUN6, PDCD7, GUCY1A1, RBM11, ACOT11, REN, PBDC1, CYTH3, GPAT4, RNF181, LMO2, GAL, FAS, BRAF, ANKRD46, RAB4B, TRIO, AP2M1, PLAAT3, URB2, EXOSC3, MADD, LRRK1, ULBP1, VPS28, CAMK2B, RRM2, PSORS1C2, DUSP19, STT3B, PAIP2, NCAPG2, RRBP1, BACE1, FAM204A, RCBTB2, LAG3, TUBG1, NUBPL, CA2, BRWD1, ITGAL, DOCK5, TP53BP2, GOLIM4, VAT1, RUBCNL, TMEM170B, GLMN, PDE8A, IPO4, CCND1, TYMS, COG1, NAPSA, SSPN, RPL6, PKD1L2, SLC44A1, BCL2L11, DGKZ, RWDD1, PHF14, OSBPL3, LIMD2, MNT, S100A4, PGM2L1, DEAF1, RIN2, WIPI1, MIER3, TOP1MT, TRRAP, BCOR, CD160, ITGA5, METTL1, SLC25A51, SEZ6L, PCDHB14, FASTKD4, CST8, AIMP2, B3GLCT, MRPL41, SOCS3, CDC16, PRRT1, IL6ST, ABCG4, MATK, CCDC122, TCF19, DPPA2, ASAP1, GZMM, GBP1, ARL6, CHADL, AMDHD1, OBI1, P2RY14, RARS1, P2RX1, RSBN1, METTL6, PRSS16, NANS, TEX14, MBNL2, ST14, AKIP1, DUS1L, PPARGC1B, TBC1D5, TEX30, TRMT5, MAT2A, DRAP1, TMEM230, GNL3, SCMH1, ARPC5L, CCM2L, TCEAL1, INS, GLB1, ASF1A, CACYBP, ARHGAP39, HLA-DOB, NDUFB7, FCGR1A, ARHGAP9, PRELID1, CARD11, ICA1, PTPN18, POLD1, PDE1B, TCF7, ZAP70, FARP2, RNH1, IGSF8, UBALD2, PEX5, ADAR, RPS3A, GLOD5, HLA-B, TMEM243, RPL19, PTGS1, SGSM3, PLEKHA1, FRAT1, E2F5, TOB2, SRPRB, HK2, FZD7, EHBP1, ITGB1, NBPF8, ASPNAT, SORCS2, DNM2, EPS8L1, GYG2, FHIP1B, SAA1, CASP3, S100PBP, CFAP206, CHRNA5, BST1, TM4SF5, INPP5K, N4BP1, P2RX7, PRKAB2, SKAP2, RAB14, BMP8A, CAPG, CD27, SIDT1, NR1D2, CYP4V2

Column: cir-22-0040_supplementary_tables_s1-s7_suppst1-7.xlsx-Supplementary_Table_S3-Unnamed_123
Caption: Click here for additional data file
Genes (492): CD2AP, HDAC7, SLAMF9, A4GNT, TRMO, PAFAH1B1, SLC25A36, SF3A2, POLR1B, CSTF2T, TPRN, WT1, DDX18, UQCC2, TBC1D5, YWHAZ, KIF18B, ANTXR2, CLPS, PIAS4, DDC, DDX5, ARFGEF3, TULP4, CLK4, RRAGD, EPYC, HLA-DQB1, CDK5RAP3, PTPN11, F11R, KIF18A, DCLRE1B, RACGAP1, LY6E, PSMB8, UBE2V2, ACSL1, NXT1, RSBN1, METTL6, GMNC, SLC37A3, FYN, CKS2, CYP2U1, SNX8, DCTN3, CUTA, UCHL3, LIG1, IFNGR2, CXCR2, PDIA4, LYPLA1, ARL4A, LEF1, TP73, LANCL3, CYRIA, DAXX, PTPN1, CIT, KRT35, RASA4, CSTPP1, IL12RB2, GCNT1, EGR1, CD164, PYROXD2, DYNLRB1, NCAPD2, PPIA, ARL4C, ID2, RAI14, NATD1, SLC25A44, GPS1, SRA1, KCNE2, CTSO, ADGRG5, TXNDC17, HNRNPH1, PALLD, PRIM2, TPM2, PF4, TAGLN, ANXA2, LETM1, VANGL1, PDE4B, UBE2L3, ARL2, SLC9A8, WTAP, GOLT1A, PMCH, BLVRA, ZC3H7B, TPPP3, RPL3, DTD1, FXYD2, FLNA, CARD6, B3GALNT1, TCERG1, DACT2, TEX2, TRIM25, EIF4A1, CUL9, TANK, DLGAP4, RBSN, SCD5, FSTL1, SERPINA3, STAT5A, CHST15, GLUD2, UAP1, MX1, USP18, SFI1, BABAM2, IRF9, SH3BGRL, TNIP1, TMEM87A, PLEKHH1, WDR70, GBA1, FNDC11, NUCB2, ARFIP2, PI4KB, MYOZ1, WDFY2, EIF5A, LAMC2, NDRG1, SKA1, RNF5, MCAM, SPR, RBM38, LRWD1, CLVS1, PUS7, FCHO2, CEP164, NAB1, NKX2-6, RXRA, DSP, KLRG1, GNA12, STK32B, PPM1G, IFITM1, ANKFY1, ABCA12, CATSPERE, GSTO1, MAN1B1, NUDT17, DPYD, SIM1, INTS6L, MKKS, TCP10L, RAPGEF2, NECAP2, LAPTM5, PLAA, CCT3, ZMYND8, SATB1, APOBEC3A, RAC2, ACSS2, TRIM13, BNIP3L, GGA1, RNF187, BRPF3, ADAM23, COPE, NIT2, QRSL1, ARHGAP30, PLA2G7, TAGLN3, SFTPC, DNLZ, LGALS1, ATP13A2, SLC45A3, SLC35B1, ATP6AP2, OTUB2, NT5C3B, UBL7, SARAF, XPNPEP2, GLA, MGAM, ADHFE1, ZFP36L1, C1QBP, PTBP3, UBQLN2, DEPDC1B, BORA, CCDC85B, CR1L, RPS26, ALS2, CDR2, PFKP, CDS2, MPP2, IL3RA, BIRC5, ATP2A3, RPL10, SCPEP1, HUS1, ZBTB38, INHBB, ARPC2, RGS16, LRRFIP2, CA13, PHACTR4, CEBPA, SHMT1, MAP3K6, DNAJC15, KLHDC10, RAB31, PES1, PTPRH, IFIT1, CBX6, PIP4K2B, ARHGAP5, MCOLN2, GSTCD, ACTN2, SLC12A1, HVCN1, FZD9, XPNPEP1, APOBEC3B, CRYBB2, PNCK, ETS2, AFG1L, RAB5B, CSF2, IRF6, MUC8, UNC119B, TLE1, LAMA5, CCDC170, NFATC2IP, NOP16, LMAN2, EPB41L2, CENPE, ARSK, SOCS7, MIDN, KLHL9, RPS18, ITM2C, LGALS2, STX7, PSMC1, LGALS4, SEC22C, OPTN, PSPH, FAM117B, FAM162A, CLCN3, SYK, SORL1, PCYT2, TERF1, GCAT, NAA35, CDPF1, KLHDC2, CASP3, MTR, TMEM243, MXD1, BANF1, LAMP2, PTGR2, OCRL, TNFSF10, ZBTB16, GLMN, CENPV, MBD5, GSN, MRGPRD, CA2, TCF19, CNPY1, AIF1L, KSR1, TMEM126A, FAABTP, OPN3, FGF9, NFKBIE, RIOK2, CD86, BBS7, VDAC1, TRAFD1, NRF1, CHD9, EMP1, FZD6, ABCC6, LAIR1, COX6A1, CCT7, MYO18A, ATP2B1, SYNE3, TLX3, RAB3IL1, SCN2B, CPT1C, SGCA, ZEB2, POLD4, TLR1, FAM114A2, OSR1, PLEKHG3, MAGED1, OAS1, HHEX, PAM, PAK1, PIK3R3, ANKRD34A, VAMP2, NKX2-5, RPL36A, CDK4, RBCK1, RLF, INVS, PEX26, BCL2A1, LTB, SLC16A6, RNF139, FNTB, ENPP1, MYO6, SAMM50, TBCEL, RPL22L1, PRELID1, WDR25, PSAT1, ZBTB1, AKIRIN1, ING2, NFXL1, CARD18, MRPL36, MCOLN3, CCL2, NEK2, ECE1, GREM2, ZFTA, SETD4, CD7, KMT5A, DPM1, DDX31, MRPL14, GALNT10, TMEM223, VPS13A, RNF175, CASP7, TXNL4A, BUB1, UNC13B, TMEM63B, PIP5K1A, RPL28, SLC22A8, NUP54, EXOSC3, NOP53, RHOBTB3, MCEMP1, S100A9, DNAJB11, ANO2, RCN1, LAMB3, HPS5, RNF148, MEF2C, VSIR, USP31, GTF2I, CD72, FADD, PSKH1, EGR4, RBMXL1, DDX51, CCL22, CCDC34, AMACR, TAP1, CC2D1A, ANKRD13C, TRIM3, PHF5A, NIBAN1, ITPR2, SAGE1, FOXF1, FGR, GOPC, ARFGAP3, ACTR5, CCNDBP1, JRK, IK, TTLL9, PKP1, IKZF2, IGSF6, ADAMTS9, BEST2, SSC5D, ZNF567, NDRG3, KIDINS220, EXD2, GET4, YBX2, TNFRSF13C, RECQL, KIF1B, SLC20A1, HTATIP2, SEMG2, KRTAP4-1, GBP2, CCND2, KMT5B, NCOA3, KATNB1, C1QL2, ARHGAP9, GZMB, CBX7, TCF3, PDE2A, PAQR8, IL18RAP, KNL1, DAG1, SPINK4, AQP12A, RAP1B, UTP6, DCAF10

Column: cir-22-0040_supplementary_tables_s1-s7_suppst1-7.xlsx-Supplementary_Table_S3-Unnamed_124
Caption: Click here for additional data file
Genes (489): MYH7, PLCG2, R3HCC1L, KLHDC1, YJU2, INO80D, RAB35, FFAR2, EVA1C, EPHX1, SH3BP2, RAB33B, CENPH, WWP1, CD244, SLC30A6, CHD3, NUDT4, PRR13, ARHGAP19, CNPY4, ARMC8, RBM41, MIOS, RBP1, CHD2, BRD4, UBE2F, SOD2, WDR38, TREML2, HTR3A, WDCP, LGALS3BP, ANGPT4, JAK2, ZIC2, PPP3CA, ZGPAT, PDK3, MORN4, PHLDA1, RIF1, BBLN, CCDC88C, MXD3, RNF19A, BST1, TMEM9B, PMP22, UNC119B, RELL1, ERH, FHDC1, HAO2, BRD9, DTYMK, DIP2A, VOPP1, PEA15, HSD17B6, HMGB2, CD1D, ZCCHC24, COL19A1, GALNT2, TASOR2, SGSM3, ST6GAL1, TRABD2A, ACKR1, POF1B, SEC11C, TRDN, SLC16A5, ABCC3, CPNE8, DNAAF19, ELOVL4, N4BP2L2, RNASE6, TCN2, RALGPS2, AFF4, SEMA4C, CST8, HEXA, S100A11, APAF1, SLC13A5, METAP1D, AUP1, SNAP47, ARHGAP17, RAB11FIP4, IL16, EIF4B, GAD1, ABCG1, STAG1, APOL6, PAPOLA, IFI35, AKAP9, PPP1R14B, SNAP23, PXMP4, COPZ2, SMAD7, VIPR2, NICN1, SLC25A34, PRDX4, TGM3, GPM6A, C2orf68, CTSW, NMT1, TIA1, CPNE4, TMEM134, TIPIN, ANO5, MFNG, TBC1D9, RAMP1, HNRNPAB, GTF2H4, TIGD2, COQ8A, CARD6, ATP11A, DHRS3, EMP1, SKAP2, MTNR1A, ASF1B, COX6C, CLIC4, INPP5F, DCUN1D3, ALCAM, PICALM, ZNF521, USP8, DAB1, PTBP1, NETO2, GABRR2, PSMA8, ELF1, CENPI, PADI3, RAPGEF2, TSACC, EIF4E3, CYRIB, RNF123, ZNF157, NR4A3, HYAL2, KCNJ12, CALHM6, IQGAP3, GCNT1, MYLIP, KLRC1, BST2, RBM48, CCL4, TPMT, NIP7, RNF122, ANXA7, SASH3, STAM2, ISG20, RPS15A, TXNIP, NAGA, BTAF1, DPP10, ZSCAN26, ADRA1A, NOCT, PDE2A, YIF1B, DDX51, XPO5, PUS1, COQ3, DUSP3, GZMH, PITHD1, IFT88, MVB12A, ATP8B4, HGSNAT, ATP8A1, TRUB1, VWCE, SNTB2, NAPSA, THEMIS, ASCC3, SPTY2D1, TCAF1, TNFSF10, SURF6, TAP1, CEP120, CA12, HYLS1, RECQL, ABCG5, CH25H, SNX17, CNTFR, GCH1, HEMK1, IFIT3, CTSS, STARD7, TANGO2, RND3, PTGDR2, CHST1, ENTREP3, ATP5MG, SAMD9L, TBCB, STX2, GTF2IRD2, MVP, GOLGA3, CFAP418, SUN2, TUB, TIPARP, IFI44, RSAD1, CHD1L, TRAPPC1, GANC, SELPLG, LGALS1, UQCC5, TMEM229A, SPRTN, FCGRT, LTV1, SPSB1, QRSL1, FOS, ITM2A, MRPS35, ZNRF1, CALB1, BATF, ARHGEF28, GBP6, ANXA2, GDNF, FOSL1, TSC22D3, TERF2, IL15RA, GPR171, GBE1, MAPK12, GJB5, TNFRSF17, TRIM45, PKD1L1, FMNL3, EFNB1, PPP1R16B, EDEM1, MIS18BP1, NUCKS1, RPS6, PSMD12, HOXA13, TMIGD2, IER2, PNPLA7, SLC9A6, EPX, SEC23B, MATN2, HIVEP1, LBR, EGLN1, YIPF4, ACY1, EIF2B3, CEP104, OGDH, HSPA1A, RBKS, EPB41L3, MTMR4, SMC5, NCOA3, ITGA1, PRSS2, LDHA, MAX, HSD17B8, MINDY3, MRE11, ATG10, ITM2C, TADA2A, IRAG2, TFE3, RPL3L, MRPL27, CD274, GNAQ, PDE7B, NRGN, TJP2, CDCA7, DSC3, MKNK2, GTF3C1, TMEM9, LY75, TARDBP, SCD5, ASS1, UBR7, ORAI1, NKX3-1, FABP3, PTK7, KLF2, NCK2, CKS1B, ATP7A, THY1, PAX1, FBF1, GP1BB, TBX4, RCCD1, CISD3, ADGRL1, RP1, COLGALT1, NOLC1, CKS2, INPPL1, GALNT11, MICAL1, VPS37C, SFRP1, NDUFAF4, NME8, ATP8A2, TIMMDC1, MAGED1, STARD10, FASTKD5, NANOS1, MARF1, NCAN, MS4A1, AP1B1, PRDM2, TRAPPC14, OVOL2, TRAF1, PLAUR, TNFAIP2, ATP5F1E, PRIM1, SERPINB5, UBE2C, C17orf58, DSC1, IGFBP7, NVL, TMEM216, KIAA1958, MCUB, MAVS, PRDM16, RASAL3, EBP, IFT54, BAD, TMEM208, WIPF2, NAAA, TSEN15, RNF169, CCL17, NLRP3, MRPL12, ERC2, CAND2, S100A1, INSYN2A, PRRC1, RASL11A, PWP1, OGFRL1, KRT40, ABCB6, CCR3, MOB3A, LMNB1, H2AC6, TBCEL, AURKB, STAMBPL1, KLHL4, RAD51AP1, EZH1, ALS2, RAD17, DNPH1, GOLGA2, ZNF579, CEP85, KCNH3, SLC22A5, RALGAPB, COPB1, RPA3, CAMK2G, SPAG1, RMND1, SLC16A3, PSMG1, GLRX, ACAT1, ST3GAL5, ICAM1, VPS72, TCF3, S1PR2, ALG14, GOSR1, TLR7, MKKS, CDKN2D, TRIM13, PLXNB1, MRPL2, PCCA, ETV5, COX7A1, DYNLT3, SH3RF3, NAB2, TBC1D8B, CELSR3, ZC3H15, CYTH3, CEP170, NAT14, ARL3, MTO1, TENT5A, ORC6, HEXIM1, VSIR, TESK1, SNRPA, BBC3, MBTD1, ZNF691, HKDC1, COQ10A, MBD5, DISC1, MRTO4, CENPM, TMEM71, GAB2, GPR25, GBP4, ACTG1, SELENOH, GNS, NMRK2

Column: cir-22-0040_supplementary_tables_s1-s7_suppst1-7.xlsx-Supplementary_Table_S3-Unnamed_125
Caption: Click here for additional data file
Genes (498): DHRS9, TBC1D25, COBL, SLC15A3, PABPC3, RIPOR1, DNAJC6, ACTN2, SELL, SLC7A11, ERG28, ARHGDIA, RPL35, CRTAP, TAPBP, EDC4, ZBED6, PRIMPOL, CD2, IFT25, MGMT, CCDC91, TNFAIP6, LEMD3, LGALS1, DIAPH3, HLA-DOA, STK24, DUSP11, RPL9, IL2RB, TMEM39B, MCOLN3, TSN, CRYBA4, MFHAS1, PLK4, SRL, TMEM204, ADIPOQ, HAO2, NDUFA2, DUSP3, GPR37L1, CRTAM, STRIP1, OAT, SAMD4A, ADGRB2, ARL6, TK1, FYTTD1, LGALS9B, BTK, SATB1, CCNE1, KLRG1, PADI2, CCDC18, MYO1C, CD9, POLD2, ABLIM3, GBP7, PLK3, GALNT11, AGPAT2, KATNA1, ANGPTL7, CDH23, CRTC3, TAF10, MMEL1, DCTN3, PSME2, HAUS4, C1orf216, RAD54B, XYLB, AQP9, RAC1, GUF1, KCNE4, TLL1, WDR62, IRF5, TFAP4, PLEKHM1, TMEM123, CREG1, FMR1, USP51, KLF2, PRDX2, OR7C1, TMIE, NCK2, ZSCAN26, C14orf180, MUC5B, DNAJC1, GFOD1, PAQR4, ASCC2, TNFRSF4, DNAJC27, SMAD4, IL15RA, ADARB1, SH3BGRL, ZG16, PLPP6, SYPL1, SLC25A36, ERCC4, DDIT4, RAN, SLC2A3, ACP5, ADK, FLT1, NUDT12, CUL9, VPS28, SEC61G, SUPT4H1, ACTR3, AURKA, RTP4, ZDHHC24, RAI1, GCNT1, DNAJB4, STAG3, KIF22, GLRA3, ZMAT1, DMXL1, DACH1, EIF4A2, RNF141, IMMT, CADPS2, MARCO, GBP4, TMEM223, RASA1, ZBED11, RBM4, SNRPG, XPOT, CSNK1G3, ZNF260, SUMF1, IGFBP4, ZBTB20, GRIA3, NTN5, NRP1, LOXL1, MRGPRE, MRM3, CSRP2, SELENOT, ZMYND11, THEM5, SRRM4, PROP1, CRNKL1, CFAP44, PRXL2C, ZDHHC9, ASB13, CCDC70, SLC25A51, AFDN, NXPE2, VAX2, FAS, BLOC1S2, NCAPG2, VSIR, ADCY9, PSME3IP1, EPHA3, PIK3AP1, NXT1, ICAM1, P2RX7, SLAMF7, ZDHHC13, SPIB, CHST11, SRGN, EMILIN2, COPG2, DNPEP, PSMD5, TULP4, ACOT11, DNAJC7, SPTAN1, GPRC5D, HMOX2, SLC44A1, RMND1, ADCK1, CFAP298, FCGR2A, SARM1, ALKBH7, LCK, GTSE1, CST7, DHRS7, PLAA, YWHAG, CTPS1, KIF23, CACNB1, DIPK2A, CAPZA1, VSTM2A, GPR174, SDHD, F7, DYNC1I1, ELOVL1, SH3BGRL3, BANK1, DDIT3, FNBP1, ACKR1, PPP1R21, ZFP36, PIWIL4, MFAP2, CSNK1G2, UTP18, BCL2L14, SMCHD1, PIP5K1A, ACTR1B, GATAD1, EBP, ATP6V1D, PGP, RBX1, B3GNT2, STAC2, SCMH1, PI4KA, LRATD1, WIZ, SLC4A1AP, MRPL11, E4F1, PMVK, RUVBL2, MTM1, QTRT2, MS4A1, IL36A, NRBF2, DNA2, MOAP1, SFXN1, S100P, ALDH7A1, WDR82, CTRC, DCP2, MAP3K1, FUS, HADHB, DHX32, CNP, TMEM37, PKN1, TFDP2, PHF19, GNL3, NSMCE2, ANAPC15, PTPN12, TRPM5, HGF, UBXN6, ZNHIT2, ATP8B2, STK10, CCNJL, CHAF1B, PLEKHB2, BTAF1, CDIN1, CPNE3, CD47, RNF213, SMPD1, SAG, AKAP8, PARD6G, TRIM21, CALR, PFDN5, POMGNT2, TBC1D10C, LRTM1, TLX1, NICN1, SRPK1, FZD5, COQ10A, MIS18A, KRT27, NDUFA12, IQSEC1, TSPAN14, P3H4, IAPP, TMEM185A, APOC2, MKI67, BRPF1, VAMP8, MAP4, BORA, ADAM8, TNF, COL4A2, NOTCH3, TNNI2, SPI1, DAO, ZNF415, FAM234B, RAB35, RUSC1, PTPN21, PIP4K2A, ORC2, TBC1D4, CLIP1, KIF11, USP39, KIF20B, GMNN, CIAO2A, USP42, ESYT1, HDAC10, LAPTM4B, EIF2B5, PHC1, CD226, ATXN7L3, KDM4C, AHCYL2, BRCA1, NELFE, CAPN2, IDE, RND3, STAT4, ADAM19, MUC13, ZFP14, ENTPD5, SNRNP40, ISG20, NKG7, ZXDC, LRR1, RELB, MRPL39, NT5E, CLTC, HOXD12, LAX1, DDX39A, CXADR, CDC25C, EXO1, FIGNL1, TIMP1, TIMM50, NEDD4L, ACTL6A, TIPARP, EPS8, PDXK, GLB1L3, NUDT17, PTBP1, EBI3, CAMLG, TMEM9, NFAM1, PRDM11, DDX3X, UBE3B, TLK1, BBS7, SCG2, KYNU, CLPB, SRPX, LTB, TGM2, DMRT2, NUCB1, MRPL42, PTK2B, SLC16A9, DDRGK1, CDC42EP3, FAM53C, CDK10, GIMAP4, F2RL2, SIPA1L1, SMCO4, VDAC1, CAMK1, MCM9, ZZEF1, S100A13, MVB12B, MBNL3, MRPL18, TYR, VKORC1, TTPAL, COL19A1, MSL3, TMED9, DRC8, STXBP2, SLC4A9, TASL, KLF13, HLA-A, RINT1, SPINK2, PSAP, NR4A3, SLC39A1, MEPE, DPYSL3, PLOD3, UBE2Z, PPP1R12B, BST1, ZNF274, DGKA, H2AZ1, SF3A3, POF1B, ROM1, DIDO1, PRDX5, GABPA, IRF9, MS4A6A, POLA1, IKZF5, PIP4K2B, ABCC5, RASGEF1B, ADAM23, RPS6KA2, PTDSS1, ITK, CYP51A1, MRPL41, APPBP2, IKZF3, IL33R, PIM3, PGM2L1, POLR2M, REST, LGR4, RYR1, ZFYVE16, DBF4, ABCG2, GPR146, CLRN3, USP53, ITGAX, LYST, ABHD13, TACSTD2, TAOK1, SLC31A1, PGAM1

Column: cir-22-0040_supplementary_tables_s1-s7_suppst1-7.xlsx-Supplementary_Table_S3-Unnamed_126
Caption: Click here for additional data file
Genes (493): GLO1, U2SURP, ZNG1B, CD2, SLC66A3, VAV1, RINL, OLFM3, MTHFD2, CENPQ, PRR15, JAKMIP1, ARB2A, VCPIP1, C12orf57, ASF1B, S100Z, GCLC, GCC1, SMCR8, RSU1, SLC29A2, FGD4, OGDHL, TCF4, HSPG2, SRP68, BIRC3, PTBP1, DUSP2, CYP1B1, SF3B5, TMOD1, CD274, DGKB, SGK3, PSMD12, ORMDL1, ELL, ACTR6, PEX1, CIAO2A, YBX3, GAL3ST4, ARID5B, CYP1A1, MYO1A, BCL2L14, CMTM7, TRIM44, NOB1, CRISP3, CST7, OXT, CASP1, PUS7, CREBRF, LIMS1, TDRP, FLII, PDPN, DNTT, TMTC3, MOB1A, PRDM1, PTP4A1, ISG20, MYOD1, CNBP, SSBP1, SPSB4, TFAM, ERN1, WFDC5, SWAP70, MAP3K14, SCARB1, RNF144A, CTDSPL2, NDRG1, PDE2A, DSC2, INPPL1, NFKBIE, MED11, TNFSF11, HPS3, NAP1L4, TPD52L2, CXCR3, DNAJB2, MMP11, DIPK2A, SLC4A4, EYA2, PRKCZ, VTI1A, CENPK, RTN4RL1, DRG1, POLD3, TK1, GPHN, ANXA1, RNF6, CYP4V2, TOP2B, ATP13A1, CDK13, MBNL2, HMOX2, SEMA4F, TBC1D9B, MGAM, GNPTG, PTS, ZPR1, SLC25A3, C2orf68, MLKL, CDH5, RNF7, ZNF483, S100A4, RPS6KA2, GUCD1, ODR4, PRRC1, DLGAP4, AREL1, PFDN5, FOXN3, POLA1, TRAPPC6A, RFX3, SPEF1, RPL23, BTN3A3, SLC46A2, KCTD21, CORO1C, DNAI4, NUMA1, CEP68, HTR2B, TSR1, HPS5, GPN2, PECAM1, SMAD5, BCLAF3, MSL3, CMTM2, TGDS, ITGB7, CEBPA, S1PR1, BRD2, REC8, PTPRCAP, PRR13, C11orf68, B3GALNT2, PTPRK, OXCT1, CCNY, LMAN2L, TMEM183A, CYTH3, CELSR1, SNED1, CEP19, QRSL1, RPL30, TINAGL1, CHD3, CCDC92, TOR1AIP1, YES1, PHB1, GNAI2, AHCY, CRIPT, NARS1, NPC2, NEU3, SRC, LIN7A, ZBTB2, ATP13A2, MCM6, GPR171, PAM16, RGCC, ASNS, MRPL15, ANP32A, PLAC9, S100A13, GRK6, KLF2, ICA1, SMC5, NDUFS4, GLIPR2, MANEA, CLTB, SIPA1L2, CYB5B, ARAP2, GCLM, ATP13A4, ARMC7, CERS2, DCAF8, XTBD1, BAG1, HMGCS2, DEK, CBFB, UBQLN1, SLC4A3, WDR45B, AP3B1, LYNX1, DRAM2, ZNF879, PDS5B, CRLF3, SH3BP4, RNF111, NCK2, DUT, BSDC1, MYOM1, INTS5, IL17D, ELP3, HCCS, RAB19, ANKMY2, RPN1, MAP3K20, COBLL1, RABAC1, ZCCHC14, ACOXL, UMPS, IFNAR1, APOBEC2, TICRR, ITPKC, ACTL6A, NFKB1, UBR7, ACOT7, GABPB2, LILRA1, LAT, SCN1A, CKAP2L, GPRASP2, PLP2, NIT2, CTR9, HSPBP1, CHL1, SLC38A1, SPPL2B, GRN, RECK, SYS1, AS3MT, UBALD2, TXNRD3, CXCL3, RUNDC1, GSTT2, FBXW9, SPRR2A, PMPCA, FAM107B, MR1, CDT1, ECM1, DNAJC13, FHL2, TENM1, FZD8, IQCK, ELL2, KLHL27, MYO3B, C6orf120, DPY19L1, ABHD10, RUVBL2, SPICE1, IFIT2, ATAD1, FIGNL1, PMM1, TPRG1L, TXN2, CNTRL, RBM38, HMOX1, DUOXA1, LRRK1, KLHL7, OR51M1, TAF1C, MAN1B1, HLA-DOB, SIVA1, CYP2A6, UBXN2B, ELF2, FBXO7, MAPRE2, NPM1, MKNK1, CCL2, FLNB, TASOR, GABARAPL2, STMN2, OR6F1, ABCC5, VKORC1, P2RX4, RGS2, RPN2, BCL2, GBP2, KBTBD7, AKT3, PTPN13, HADHB, PFKFB3, ZGRF1, ATP11A, ARHGEF10, DOK1, CYFIP2, PTMS, ALG3, WDHD1, IMPDH1, CENPE, TSPAN31, TJP2, KCNK6, ABCC3, HDAC5, SRM, PVR, IARS1, PHF5A, EEF2, CCDC88C, RNF157, RUSC1, ELOF1, TAL1, SLC16A7, MED7, SECTM1, PDIA4, DCAF6, COG1, SLC4A2, CSTB, FLRT3, ROGDI, CYTIP, ARL2BP, NETO1, ANKRD37, RBBP4, TMEFF1, TUSC1, NUDT16L1, TMEM92, ZC3H12C, ETS2, GOT2, PPP1R14B, HSPA9, PERP, CDC25C, SNN, DBR1, CLIP3, ERLEC1, WDR45, SRPK3, PPM1K, TRIM5, CCNB2, NOTCH1, TRAF2, CCL5, RPA1, USP30, FBXW4, PDE4DIP, DTD2, GPR174, FSD1L, ITGB2, ZPBP, ALAS1, CTSA, TOMM20, L2HGDH, KCNJ2, CBX4, SCMH1, JAK1, ABHD17B, PHYHIP, PLEKHO1, FBL, CCR6, UTP6, MGAT1, RPS6KB2, TMEM184B, ABCA1, ROM1, ATG14, MYCBP2, BST1, ACOT9, SAMD14, CCND2, DBF4B, TLX3, BRAF, TBPL1, ZMYND11, PKM, PLEKHF2, LARP1, NDUFS5, BCAP29, RUNX1T1, BTLA, CD2BP2, IDUA, MTM1, HSD17B4, TNFSF9, CCNH, DYNC2LI1, VAMP7, PRKRIP1, ZSCAN29, L3MBTL3, GPX2, ZBTB10, ORAI3, BTBD19, PTPRM, ARHGEF10L, RBM12, BCHE, SLC9A8, SH3BGRL, ARHGEF40, ZNF644, ZNF277, GARIN5B, TUBB2A, ADD3, RASL11B, EXT1, TMEM115, FBXO9, TAP2, LTA, RORA, FRMD4B, EDDM3B, DNAJC19, LEF1, FCRLA, TMPRSS3, MRPL52, POLR3K, JUNB, TMEM231

Column: cir-22-0040_supplementary_tables_s1-s7_suppst1-7.xlsx-Supplementary_Table_S3-Unnamed_127
Caption: Click here for additional data file
Genes (499): FKBP5, MAOA, TYMS, ADSS1, F2RL1, KIF20B, DOCK2, VPS26C, ADD1, BAZ2B, CFI, FBXO17, OSER1, DENND4A, EVI2B, VPS33B, RPN2, GSTK1, CD96, GRHL1, MRPL10, HLA-DPA1, MYBPC3, PTTG1, SLC11A2, NR4A1, CEP89, TMEM87B, TTC22, TFAP2A, DGAT1, GLT1D1, NQO1, SNX8, IL7R, UTP18, PSMB7, SELENOP, SERPINA11, IFI44, NLRC5, RAD51B, HHEX, EPCAM, SIX5, FANCF, RER1, C5AR1, ETV5, PTGES3, SLC2A6, PPM1L, GADD45G, RPRD2, NDP, DUSP12, PANX3, COTL1, NUP155, HDHD5, CALCB, ZNF853, NPR3, NME2, NECTIN1, FHL1, CLEC12A, TEX10, PTOV1, OAZ2, DHX30, AAAS, TIMP1, GTF2IRD2, WTAP, DBI, SWI5, KIT, PRMT6, CD38, SPEF1, NUCB2, RPS9, DNAJC9, GEM, RPS27L, NOTCH2, GXYLT1, MARVELD1, DAP3, E2F1, DLG4, LAIR1, DESI1, MAFF, VMP1, MGLL, NABP1, SUCO, ITIH5, LRPPRC, VWA3A, DNPEP, FBXW8, TRIM27, DCTPP1, CENPM, GALNT15, DFFA, EIF3F, ING1, ACP6, SRSF10, TIPARP, CACNB1, CNIH4, RGPD5, SPINT2, CAT, BCL7B, SETD6, LEMD3, SLPI, CSF2RB, WASF1, APH1B, ADGRL1, PHF5A, OGFRL1, DDC, HEG1, NPFF, FADD, CNTN3, NTHL1, FSIP1, SKI, DNAJC12, KLHL32, GBP2, C4BPA, AHCY, ZIC3, ACTMAP, RBCK1, METRNL, PGLYRP2, NBEAL2, GLUD1, DDX27, DDX3X, ADAP2, GRHPR, C12orf75, ZFHX3, RTN3, MAP3K4, CAMK1D, TMCO4, CCT3, COL4A5, MPRIP, ENGASE, INPPL1, PRRG4, TNFRSF17, ZNF217, NOS2, HOMER1, MKI67, RPL30, TRAF3IP3, ADRB3, USP38, CXADR, TMEM191C, INPP5D, CHD4, PTPN11, ZCCHC3, C1QTNF7, RIMS3, RPS14, GAS2L1, RCN1, BPIFB1, SLC25A37, CCNA1, CD33, MAP3K5, NKX2-5, P2RX7, SIPA1L2, ICOS, MAP3K8, EDEM3, TMC6, VPS72, FAM149A, NAGLU, DUSP2, CYP4V2, KDM7A, PLLP, RPS15A, GCNT1, UBL3, RHOU, BCL3, OGDH, STAG1, CYFIP1, RPS2, ALDH1A1, DOCK5, IL36R, MAP7D1, TLN1, ARHGAP42, UBE2D2, DUSP3, CALHM6, DYRK1A, LPXN, PRMT7, IFNGR1, IGSF8, EPHA4, DOC2A, GBP6, SBF2, RC3H1, COX7A2L, EEF1E1, ARHGAP22, DNAJB2, ADAM11, DOLPP1, PILRB, ARL2, DLL3, GATD3, TTLL1, TBC1D12, SWAP70, POC5, SLC44A1, PANX1, CENPI, PHTF1, FOXQ1, LGALS3, FEM1A, SNX10, ARHGEF18, RNASEH2C, L1CAM, DCTN5, TENT5C, SELENOW, WDFY2, TLR7, CCDC107, RHOB, G0S2, HTRA2, MDH2, OCEL1, FOS, FBXW11, LIMK2, TULP3, SLC25A53, FOXP2, SPIDR, GPBP1L1, WNT10B, DNAJB12, CPXM1, CAPZB, MED8, PRKD3, RBM4B, ST8SIA2, DIAPH2, APMAP, ALOX5AP, NOTCH1, PCDHGB7, NEK6, RRM2, CARD6, NELFE, NIPBL, RTP1, SESN3, RSBN1, HID1, RASGRP2, STMN1, GYG1, PGS1, RNF216, TRIM44, PLXNC1, RPS19BP1, ATP8A1, FOXA1, COIL, FABP4, STK11, CCNA2, KCNQ5, RAC3, PARP9, PGAP1, MS4A1, RPL39L, ARL11, CD1D, IFT80, SNX13, APP, FCHSD2, CD200R1L, KIF23, PPP1R8, MED13, GBP4, SH3TC1, SEC24D, ARHGAP32, GNAQ, SNRPD1, SPINK2, B3GLCT, CFAP74, INPP1, GZMA, DZIP1, MON1B, MCM4, SYCE2, PKIA, TBC1D22B, STK40, TEDDM1, NCF1, ECH1, MGAT1, RNPS1, ANO10, ENC1, TMPRSS4, LRRC75B, VPS8, PAK3, ARMCX3, DYRK2, ZNF226, CAMSAP1, HTATSF1, SIGIRR, ATP5PB, TPST1, PIAS1, IGF2R, RNF43, LMO4, LCP2, LAT, PRPSAP1, TJP2, GALM, HDLBP, DEFB124, WBP2, TRAF4, LTB, CCNB2, TCERG1, CTPS1, GNPTAB, FASTKD4, RPUSD3, DTX4, PGD, THRA, SH2D2A, VAMP1, CCDC61, NEDD4L, E2F5, UQCC6, XXYLT1, HARS1, PRPF8, BTG1, EIF3D, ARHGAP1, PLEKHO2, SNX17, KLHDC8B, TNFSF11, CAVIN3, ADRA2A, PSPH, ZNF565, ALDH18A1, CENPN, NKRF, MYH8, HRG, NINJ2, SPAG9, KL, NPM1, LY75, RS1, HS3ST1, ME1, OSBPL5, BCAS4, FDX1, DMKN, MRPL38, PLEK, PSMA8, LGALS3BP, MLLT6, ASRGL1, ANGPTL2, WDR43, TEX14, SMC6, MYL10, PDE2A, NAB2, SLC35G1, KCNJ16, S100A5, UTP20, SPCS1, INPP4B, LRG1, GMPPB, TNFRSF1B, KLHL6, ACYP1, ZBTB18, NEDD9, KLRC1, KLHL7, SLC45A1, HNRNPH3, MMP12, NKAP, IP6K1, AGRN, S100A11, CHEK1, STX11, IFI35, PPP3CC, C3orf80, TXN, CREB3L2, DCLRE1A, KRTAP4-7, TULP4, SLC4A7, LBX2, RMND1, CPED1, ODF2L, GALNT9, CUL4A, TCF7L2, AKAP9, IDH3A, HSP90AB1, ATP2A1, PRELID1, SEMA3A, SFRP1, HDAC5, RTN1, TRIM36, DAD1, SCD, QTRT1, SLC16A10, CASP5, HSH2D, MAS1, KRT32, IDNK, MIER1, BANF1

Column: cir-22-0040_supplementary_tables_s1-s7_suppst1-7.xlsx-Supplementary_Table_S3-Unnamed_128
Caption: Click here for additional data file
Genes (499): GZMB, PCGF3, DAG1, MID1IP1, CCAR2, GGPS1, HNRNPA3, BUB3, HEXA, ASB13, SAT1, LRRC23, MYH1, N4BP2L2, IRF9, SF3A1, CXXC5, PCNA, MTR, CCR2, DHX40, TULP1, CD28, CNN2, DCDC2, KLRD1, MAJIN, CAPRIN1, HNRNPLL, PLAA, TUBA1C, ZNRF1, BST2, SEC23B, ZEB2, SGK3, NFATC2, FRAT1, HOXC6, ENTPD2, RNF24, PRMT2IP, LEP, AUP1, CRK, SRSF6, CA1, PLAC8, TNN, SESN3, ST6GAL1, TRAF3IP2, BICD1, NAMPT, PSMB6, DHRS3, HINT1, CASP4, SLK, FERRY3, MYO9A, DUSP4, SF3A3, SNX3, HDAC4, SLC7A6, SPRED2, SDS, DAPP1, GPR34, PRDX6, CABP2, CCDC22, ADGRG3, LIG1, RPS6KA5, TAF10, MLX, MKI67, RNF213, UHRF1, ARHGAP45, ADORA2B, POP7, TSLIG3C, KLRC3, CABLES2, SLC6A9, STXBP5, FBL, TJP3, HLA-DMA, CD27, WDR46, ADAM8, EDEM1, ABTB3, SAMHD1, STAT4, NDUFB9, C8orf33, IFITM3, GART, MSL2, SYS1, CBX7, SF3B3, RAB4A, TMEM9B, HLCS, MYH9, OSBPL9, DHH, IRF8, RNF121, DEPDC7, STAT6, YTHDC1, KLF2, PITPNC1, CLSPN, GNA12, C6orf136, RNF122, TRIM34, IFNGR1, KIAA0040, FOXC1, ELL3, IQSEC1, TAF1B, ESRRB, MPPE1, USP9Y, TEX261, BCL2A1, BTF3L4, PSD4, RARB, IFNGR2, CAB39, FAM168A, SKAP2, EVI5, THAP8, FGD3, CORO2A, USP16, MYL3, GNG13, BASP1, TCP11, ING5, SLC25A23, FARP1, BEX3, PKD1, MPHOSPH8, SLIT3, CKLF, RSPH4A, KDF1, ARRB1, SURF6, GOLGA4, SMAD1, ABTB1, ZBP1, ITLN1, SLC37A4, RNPEP, MYC, VPS41, DNASE1L3, NCF2, KRT4, CD19, PDCD1, DLK1, SERINC3, DNAJC15, APOBEC3B, PEX2, PRNP, ZNF821, G6PC3, SPTBN1, PARP3, PSEN2, SCN2B, KCTD14, SGMS2, DHX33, COX7C, SULT2A1, C1QTNF12, LRRC59, NIN, TXNDC5, CCDC70, SRRD, PCBP3, THRB, MIXL1, FBXO16, LITAF, AGPAT3, EDF1, INTS4, UNC5CL, ILF3, N4BP1, CEP97, STAG3, MANBA, RBM27, ACACA, ERMAP, C5orf47, RIMS3, PANK3, MGST1, SH3BP5, RPGR, HCK, BATF3, NR4A1, RPGRIP1L, EBNA1BP2, ZFPM2, ECHS1, CEACAM1, KITLG, KHDC1L, TMEM87B, ST14, AGT, RACGAP1, DDX1, DYNC1I1, POMGNT2, DTYMK, NDUFC2, LAMTOR4, NOSIP, COMMD3, JADE2, IFI27, CDC45, CYRIB, CLINT1, EIF4A1, KIF22, KRTCAP2, HNRNPDL, APOC1, RPL13A, ACAT1, DTX3L, DDIT4, B3GNT7, CD84, FUCA1, F2R, MNMIP1, APLF, XPO6, RAD51, CELF2, TMEM256, NDRG1, STK11IP, TANC1, ADGRF5, FAM221B, METTL2B, SH2B3, INTS6L, GIGYF2, RAB14, KIF23, C3, HIBCH, TXK, SLAMF1, LTB4R, SPATA25, HIVEP2, UNG, EMC3, TAX1BP3, YBX3, NPC1, SLC15A4, SNRK, PRDX2, EYA2, CSPG4, CSNK2A2, MATN1, DCK, NDNF, CERS6, ARHGEF25, RSAD2, EPB41, PHACTR2, IL21R, REEP3, SLC4A1, SYNGR2, FBXO45, SGK1, DNAJC2, RAB3IP, PRMT1, ADCY6, C7orf25, FBXL14, EFCAB3, LGALS1, BUB1, TRMT112, ENDOD1, ANKRD10, SFXN3, TUBE1, CYTH3, NFKB2, IL7R, SOCS3, POMK, GTPBP6, CCDC28B, PHPT1, PSMD11, GALNT3, MAK16, MTF1, KCNJ1, JPT1, RBL1, EGFLAM, RBM26, NUCKS1, SF3B1, RNF167, TRIP6, TNFSF10, TMOD2, ZBTB20, GALT, DNMT3B, RPS15A, PPM1N, NDC80, WDR37, XCL1, LPL, ATL2, MBD4, PYCR3, ZNF784, HASPIN, XYLT1, INSR, SOCS2, CARF, NAA25, RSPH3, GNG2, ZFYVE26, CASD1, YPEL2, TSPYL5, POLD1, PPM1B, EGFR, WNT5A, DEPDC1B, SLC41A1, PRR11, NACC1, TRAF2, SFMBT1, SLCO4C1, NPTX1, CASP3, FDFT1, FBXO5, HELZ2, SSR3, CDCA2, SLC25A4, SHCBP1, MIIP, ACOT2, PHC2, CXCL10, DHX36, NMD3, TESPA1, CIAO2A, DPP4, ZNF823, HUWE1, ITGB1, PDK1, FANCA, SMPDL3B, EIF2S2, ARHGAP25, TREML1, TFPT, GPIHBP1, CRYBG3, FXN, LMOD3, RMDN3, S100A10, IFIT1B, PPP1CC, PPIF, SNX10, CENPU, CCL17, PRAG1, CEP44, CADM3, NOS2, ZNF713, RNPEPL1, CISD1, GUSB, SYNPO, ZFP91, AKR1A1, TNFSF11, RAB21, ARHGDIA, KLRC1, APC, NUBP1, FAM117B, MRPL24, MFGE8, SPOCK2, ZWINT, HSD3B7, CNR2, ZNF629, LAMTOR3, TSPYL4, TRIM32, PROX1, GTF2IRD1, PRSS23, IRAK3, CDC25C, GAS2, RPL30, PIBF1, DPY19L3, WDR33, ENTR1, SPOUT1, CD69, STOML2, ABCB7, CASP6, ABHD15, BRWD3, PDIA6, MAP3K6, SEMA4A, UVSSA, PTPRC, NIP7, GRIPAP1, CCR3, ENPP2, TRAM2, KCNN4, TMEM150A, ARSB, HSBP1, NME7, SLC25A45, MRM1, DLX1, ADH5, DNMBP, IPO11, PLVAP, COL6A6, CCL25, ABCC1, VEGFA, CXCL14
